Paper: PMC6128790
Gene lists read by software from the paper's tables and supplementary files (Rummagene). Names were converted to human gene symbols, whatever the organism studied; row order is not kept.

Column: NIHMS940827-supplement-12.docx-0-UCSC_RefGene_Name
Caption: favorable prognostic factors, while I-CIMP is a non-prognostic hypermethylation profile associated with IDH1/2 mutations (**Supplementary Table S4**)
Genes (68): ABCA3, ABCA7, ADARB2, AOAH, AP2A2, ARPP21, ASCC2, ATF6, BRD1, BTD, CCDC57, CCDC9B, CCND1, CD9, CDH17, CNOT12, COMT, DEAF1, DENND3, DOT1L, EBF3, EHMT1, ELFN2, FOXK1, GOLGA3, HEXA, HLCS, IFT140, KIF26B, KLF16, KLHDC4, LAMP1, LARS2, LMF1, LMTK1, LOXL3, LRPAP1, MFSD2B, MIS18BP1, MYH10, NADSYN1, NLGN1, PGK2, PPP1R14A, PRPF8, RASA3, RBFOX3, RPS6KA2, SCPEP1, SDCCAG8, SLC27A1, SLC35F6, SLX9, SMC5, ST18, TBC1D22A, TBCD, TM4SF19, TRIM71, TRIR, USF3, VAC14, WDR37, WHAMM, YWHAG, ZBTB12, ZC3H18, ZNF425

Column: NIHMS940827-supplement-13.docx-0-UCSC_RefGene_Name
Genes (168): ADAMTS18, ADAMTS9, ADAMTSL3, ALX1, ASCL1, BARX2, BHLHE22, BRINP3, CACNA2D3, CACNG8, CAVIN2, CBLN1, CDH3, CDH8, CFAP100, CLIC6, CLVS2, CNTN4, COMP, CREB5, CRHBP, CRTAC1, CSMD2, CWH43, CYYR1, DAB1, DACT2, DBX1, DBX2, DNAH9, DOCK1, DPYSL4, DTX3, EBF2, ESRRG, FAT1, FBXO17, FEZF2, FGF10, FGF12, FIGN, FOXA1, FOXF2, FOXG1, FOXQ1, FRMD4A, FUT9, GABRA4, GALNT13, GALR1, GATA4, GJD2, GLB1L2, GPR149, GPR26, GPR37, GRIK3, GRIN3A, GSX1, GUCY1A2, GULP1, HCN1, HOOK1, HOXA9, HOXC9, HOXD12, HOXD3, HOXD9, HPCA, HS6ST3, IHH, IRX4, KCNC3, KCNN2, KCNV1, KSR2, LAMA1, LHX5, LHX8, LIN7A, LMX1A, LRAT, LRATD1, LRRC3B, MAGI2, MAL2, MCOLN2, MDGA2, MEIS1, MIPOL1, MPPED2, MTNR1A, MYO3A, NALCN, NALF1, NDNF, NKX2-1, NKX6-2, NOS1, NPBWR1, NPY5R, OBSL1, OPRK1, PAX5, PCDH20, PCDHB15, PCSK9, PGR, PHOX2A, PHOX2B, PIEZO2, PITX3, PON3, POU4F2, PROX1, PRRT1, PRSS16, PTF1A, PTH2R, RAX, RFX4, RGS7, RGS7BP, RYR2, SCAND3, SCNN1B, SHANK1, SHH, SIX6, SKAP2, SKIDA1, SLC18A2, SLC19A3, SLC35F1, SLC6A5, SLC9A3, SLIT2, SORCS3, SOX17, SPTBN4, SRRM4, SULT4A1, SYT9, TCERG1L, TEAD1, TENM4, TFAP2B, TFAP2C, TFAP2D, TMED9, TMEM132C, TMEM132D, TRPC6, UGGT2, UNC5D, VSTM2A, VWA5B1, VWC2, WNT5A, WRAP73, XKR6, ZFP37, ZIC1, ZNF354C, ZNF454, ZNF486, ZNF804B, ZSCAN1
